Paper: PMC12828524
Gene lists read by software from the paper's tables and supplementary files (Rummagene). Names were converted to human gene symbols, whatever the organism studied; row order is not kept.

Column: main.nxml-Table_1-Druggable_target
Genes (8): BMP2K CENPE CXCR4 FGFR1 KLKB1 NAE1 OGG1 PPT1
